Paper: PMC11502351
Source: Rummagene, which extracts columns of genes from supplementary tables. Genes are given as human symbols even where the study used another organism, and not in the table's order.

Column: fphar-15-1423356.nxml-TABLE_1-Protein_substrate
Genes (8): FIS1, ATAD3A, ITPR2, MFN2, ATP2A2, DDIT3, CALCOCO2, FUNDC1
